Paper: PMC4190089
Gene lists read by software from the paper's tables and supplementary files (Rummagene). Names were converted to human gene symbols, whatever the organism studied; row order is not kept.

Column: v1.xml-Table_1-Gene
Genes (9): YTHDF1, ELAVL1, METTL14, WTAP, YTHDF2, METTL3, ALKBH5, YTHDF3, FTO
